Paper: PMC3577716
Source: Rummagene, which extracts columns of genes from supplementary tables. Genes are given as human symbols even where the study used another organism, and not in the table's order.

Column: pone.0056718.pdf-6-Unnamed_3
Genes (10): ANPEP, CD14, CD19, CD2, CD22, CD33, CD34, CD5, CD7, MME
